Gene lists read by software from the paper's tables and supplementary files (Rummagene). Names were converted to human gene symbols, whatever the organism studied; row order is not kept.

Genes (5): ALDH1A1 FUT4 ITGA6 POU5F1 PROM1
Column: JBB2012-420364.nxml--Marker

Paper: PMC3335324
